Source: Rummagene, which extracts columns of genes from supplementary tables. Genes are given as human symbols even where the study used another organism, and not in the table's order.

Genes (15): ANGPTL4, AQP1, BCL6, BMPR1B, CEBPB, CHI3L1, CSF1, CTHRC1, IGFBP3, MGP, MMP1, MMP13, MMP9, PGF, RAD21
Column: ijbsv13p0669.nxml--Gene_symbol
Caption: literature meaning. These 15 DEGs are involved in five processes of cartilage development (Table **2**)  Differentially expressed genes related to cartilage growth between GW0742-treated and untreated samplesIGFBP3RAD21ANGPTL4BCL6CEBPBPGFAQP1BMPR1BCHI3L1CSF1CTHRC1MGPMMP1MMP9MMP13

Genes (8): ANGPTL4, BMPR1B, CDKN1A, IGFBP3, KLF10, MMP1, MMP13, MMP9
Column: ijbsv13p0669s2.xlsx-Table_S2-Unnamed_1
Caption: Tables S1-S8  Click here for additional data file

Genes (62): ADAM9, ANGPTL4, APOA1, AQP1, ATL3, BCL6, BDH2, BMPR1B, CEBPB, CETN2, CHI3L1, CLEC3B, CPT1A, CSF1, CTHRC1, DOK1, ENY2, ESM1, GEM, GMFB, GOLGA6L1, GSTO1, H2AX, HAX1, IGFBP3, IPO11, KHDRBS1, KLF11, LRRC59, LSM5, MAZ, MGP, MLF2, MMP1, MMP13, MMP9, MT-ATP8, NOL11, NRF1, NUP107, OPLAH, OR5H2, PDE1B, PECAM1, PGF, PLIN2, PPIC, PTGFRN, RAB34, RAD21, RPLP1, SAA2, STAG1, SUMO2, TAF1D, TNPO3, TOMM70, USP2, UTRN, YLPM1, ZNF777, ZNF800
Column: ijbsv13p0669s2.xlsx-Table_S3-Unnamed_1
Caption: Tables S1-S8  Click here for additional data file

Genes (65): ANKRD13C, ARFGEF1, ARHGEF11, ARID4A, ARNT, ASXL2, BMPR2, BMX, BRD4, CA8, CDKL5, CUX2, CYSTM1, DAB1, DOCK5, DTHD1, ELMO1, ETV6, FAM180A, FAM219B, FAT1, GARRE1, GOSR1, HAGHL, HTR2C, IL1RAPL2, INPP5A, ITGB8, KIF3B, LCA5, LEF1, LGR6, LNPEP, MET, MRPS14, MYH14, MYH15, MYPN, NEBL, NHS, ONECUT1, PHF14, PHF6, PNPO, POGZ, PPARG, PSD2, RALB, RIMS1, RNF128, ROS1, SERPINI1, SGPL1, SPOCK3, SUSD6, TACC2, TESK2, TESMIN, TIMM44, TOP1, TRIM4, VPS53, WDR62, WWP2, ZNF584
Column: ijbsv13p0669s2.xlsx-Table_S7-Unnamed_1
Caption: Tables S1-S8  Click here for additional data file

Genes (11): ACTB, ANGPTL4, BMPR1B, CDKN1A, CEBPB, IGFBP3, KLF4, MMP1, MMP13, MMP9, PPARG
Column: ijbsv13p0669s2.xlsx-Table_S8-Table_S8_Primers_used_in_this_study
Caption: Tables S1-S8  Click here for additional data file

Paper: PMC5441183
